Paper: PMC11508861
Gene lists read by software from the paper's tables and supplementary files (Rummagene). Names were converted to human gene symbols, whatever the organism studied; row order is not kept.

Column: ijms-25-11140.nxml-Table_2-Gene_Locus
Genes (8): LPL, GCKR, SMARCA4, SORT1, BAZ1B, RBP4, CETP, HMGCR
